Paper: PMC11263685
Source: Rummagene, which extracts columns of genes from supplementary tables. Genes are given as human symbols even where the study used another organism, and not in the table's order.

Column: 12276_2024_Article_1266.nxml-Table_1-Target
Genes (13): SMAD4, TNFAIP3, HAS2, PINK1, MAP3K5, SMAD5, PRMT7, SFRP1, HIC1, H2AX, MFF, GLS, TOP1
